Paper: PMC9064865
Source: Rummagene, which extracts columns of genes from supplementary tables. Genes are given as human symbols even where the study used another organism, and not in the table's order.

Column: 12031_2021_Article_1962.nxml--Unnamed_2
Caption: On the other hand, the 6-OHDA treated differ-SH-SY5Y neural cells yielded 3636 proteins with **2**  Up- and downregulated proteins in 6-OHDA induced neurodegeneration on differ-SH-SY5Y cells with average 6-OHDA/untreated protein ratios between replicatesSymbolVDAC1HSPA9HSPE1ATP5F1DANXA5TUFMHADHAVDAC3PHBPHB2STOML2ACAT1VGFSLC25A5DDX3XHSPB1ATP5F1BATP5F1AFASNANXA2HSPA5PDIA3VDAC2DHX9CANXTUBB2BPDIA6H2AFXHSP90B1TUBB3SFPQHIST1H4AH2AFY2TUBB6PSAPHSD17B10PPIBH2AFYHSPD1EEF1A1HIST1H2BJHIST1H2BOHIST1H2BBHIST2H2BERPL23CALRHIST1H2BKH2BFSHIST1H2BDHIST1H2BCHIST2H2BFHIST1H2BHHIST1H2BNHIST1H2BMACTBACTG1TUBA1AACTC1TUBA1BTUBBEEF1A2CLTCRPS16
Genes (62): ACAT1 ACTB ACTC1 ACTG1 ANXA2 ANXA5 ATP5F1A ATP5F1B ATP5F1D CALR CANX CLTC DDX3X DHX9 EEF1A1 EEF1A2 FASN H2AX H2BC11 H2BC12 H2BC12L H2BC14 H2BC15 H2BC17 H2BC18 H2BC21 H2BC3 H2BC5 H2BC9 H4C1 HADHA HSD17B10 HSP90B1 HSPA5 HSPA9 HSPB1 HSPD1 HSPE1 MACROH2A1 MACROH2A2 PDIA3 PDIA6 PHB1 PHB2 PPIB PSAP RPL23 RPS16 SFPQ SLC25A5 STOML2 TUBA1A TUBA1B TUBB TUBB2B TUBB3 TUBB6 TUFM VDAC1 VDAC2 VDAC3 VGF
